Gene lists read by software from the paper's tables and supplementary files (Rummagene). Names were converted to human gene symbols, whatever the organism studied; row order is not kept.

Genes (7): IL1B HGS MASP1 UBE2G1 CALM1 PAPOLA GTF2A1
Column: main.nxml-Table_4-Associated_gene

Genes (22): HNRNPA3 CTNNB1 RBP1 GPD1L HMGB2 SNRPF EPCAM HNRNPA1L3 HMGB1 PDX1 SNRPD1 MT-ATP8 LCN2 DKC1 IGF2 MT-ATP6 SNRPD3 DRD2 EIF1AX SET REG1A CRIPTO
Column: mmc2.xlsx-Sheet1-Over-expressed_DEGs_in_Appalachian_tumors

Genes (42): GOLGA6L22 RGPD4 FAM90A20 ZNF728 HAND2 PCDHB8 PYGM USP17L1 ADGRV1 PLIN4 ACTG2 SYNM PEG10 ZNF99 SCN7A PPIAL4C MYH11 CASQ2 LDB3 GAS1 PRG4 THBS4 SPATA31C2 ATP1A2 FLG2 APOB GOLGA6L2 RIMBP3 NPIPB9 DCHS2 SPATA31C1 IGSF10 PCDHB7 DES CDH23 SPEG CYP21A2 CTAGE6 CYP1B1 RYR3 CTAGE1 JPH2
Column: mmc2.xlsx-Sheet1-Under-expressed_DEGs_in_Appalachian_tumors

Paper: PMC12554973
